Gene lists read by software from the paper's tables and supplementary files (Rummagene). Names were converted to human gene symbols, whatever the organism studied; row order is not kept.

Genes (1338): OR8J1, TACC2, ALS2, CMTM8, B3GALT1, SORCS1, PALM2AKAP2, DCDC2, RAPGEF5, LRRC4C, CREB3L2, COL15A1, GPC5, RSU1, HOOK3, DLK1, SHB, GBE1, PTPN4, BASP1, SLC22A15, PDE9A, XYLT1, TAF1, NTNG1, CSRP3, RCAN1, PPP1R1C, TNFRSF11A, GARIN1B, STRN3, WDR7, RFX6, THSD7B, TNIK, EBPL, ACOT6, PPP1R42, SUSD6, GNAL, SH2D4A, PTPRD, AGMAT, DCC, MAP2K5, GUCY2F, SFRP1, EIPR1, RIPK4, NIPBL, ZNF503, NAV3, KIAA1328, CADPS, AHCYL2, HMOX1, TMEM184B, KCNN3, B3GAT2, LUZP2, PCDH9, FBXW4, LRRFIP2, ENOX1, OSBPL1A, PRMT8, RAB31, VPS13D, RGL1, SGCD, DGKI, KSR2, MYOCD, PARD6G, ITSN1, GFRA1, ARPP21, NRP2, COL4A6, CKMT2, DIAPH2, NEK4, MTHFS, PRKAG3, PXDNL, CHID1, CEP126, PROM1, DPYD, SOHLH2, LINGO1, DNAJC15, TUBA8, BIN1, NALF1, NAV1, AFF2, ZEB2, NEK3, UBASH3B, ADGRL3, ATP9A, SMOC1, ABTB3, NHEJ1, CHST11, SEC14L5, ADAMTS6, SCARA5, SOS2, CEP128, CTIF, LAMA2, RAB23, RAX, SAMD12, TSPOAP1, DGKH, VANGL1, KIF6, EDA, RERE, ERC2, PEMT, MTMR1, FOXP1, PRKD1, BCAM, PPM1L, SEMA6D, GLRA1, ECI2, SPNS3, VSTM4, DLGAP2, WDR72, ZBTB38, GNG12, TMEM132B, RALA, CCBE1, KIRREL3, CCM2L, KL, TNIP3, STK26, ZFAT, ANO1, DCBLD1, BTAF1, ZNF521, PDZRN3, BRINP2, ARHGAP42, TMEM132C, PDE7A, DMC1, ST6GALNAC3, PKP4, ZPBP, MEF2C, ANKRD1, ASXL3, FSTL5, TRPC6, TFAP2D, KIAA1958, SETBP1, MLIP, VPS28, VPS13B, TGFA, PLXNA3, FYTTD1, GRIN2D, COL22A1, SACK1B, TBCD, TBL1X, EPHA5, ARHGEF26, PLEKHG5, ITGB5, KCNG1, SEMA5A, PRKCH, ANO3, PALLD, FMN1, LY75-CD302, ANO2, KCNC1, AGBL1, SPRED1, VGLL4, CHCHD6, CIP2A, ANXA4, TRPC5, CHN2, WDFY3, KCNIP1, ST6GAL1, RNASE9, SLC1A7, EYA2, NID1, TMEM232, PCCA, STIM2, KCNH7, WNT9A, HS6ST2, SIAH2, CCDC3, VCF2, FNDC1, ARHGAP6, KATNIP, PBX3, MOBP, SMPD3, JAG1, PAQR8, GRM7, FAM135B, AFF3, ERP44, C14orf180, ETV1, OPA1, CLSTN2, SPOP, KIAA0232, CAMKMT, TMEM131, DCUN1D4, CNTNAP5, BTRC, ST8SIA2, NKAIN2, ADGRF5, DDX27, TSPAN9, DENND2B, UMODL1, RNF216, GRM8, ZDHHC3, FRMD4B, ANXA2, ROBO2, TRPM3, BRINP1, TRDMT1, MARK1, ITGB3, NDUFAF2, ADNP2, PPFIA2, SCNN1G, DAPK1, TESK2, CALCR, ITGA2, RAC1, TMT1A, APCDD1L, BBX, NUDT5, LAMA3, TRIM64B, DACH1, TMTC2, RCVRN, MOB3B, LPP, CAMKK2, TMEM132D, VTI1A, CDKL4, PACRG, PTPRK, DTNBP1, LHX5, PLCB1, RBMS3, HDAC5, PLPP3, MECOM, GLIS1, SLC7A8, RYR2, PPM1H, EXPH5, PPM1E, WDR82, DROSHA, KIRREL1, CNKSR3, TFCP2L1, BOC, NEK9, CD101, CSMD3, CACNB2, WWC2, ADGRG1, LRRTM4, BCAR3, EDRF1, PLEKHA6, CATIP, ARMC8, ERI3, POC1A, THSD4, ZBTB24, SALL1, SLC9A4, CDH5, COL25A1, PFKP, MAPK10, CALD1, KCNQ5, MTNAP1, ITGA10, CBY2, TFDP2, COL11A1, B4GALNT3, NINJ2, REL, XXYLT1, LRFN2, CHRM5, ANK2, MAST2, PHACTR1, NCOA3, MANBA, GABBR2, NDUFV3, ANGPT1, RCBTB1, CFAP299, SRPK2, KANK4, RBFOX1, LAMB4, GIGYF2, FREM2, MRPS28, TDP1, CPNE4, CDH13, GPHN, PTPRT, JPH2, IL34, TSEN15, RGS12, KIZ, UTRN, RBFOX2, COL13A1, RAB30, SMCO2, OSBPL8, UMAD1, CCDC7, IL27, ITPR1, SLC30A5, AKAP6, TRIM16, MAPKAPK5, WARS1, MACF1, ZFHX4, PARD3, DCX, SCFD2, FSTL4, SHTN1, SPATS2L, CCDC175, SLC6A6, NFAT5, SPPL3, MREG, MYO9A, BNIP2, ST18, HBE1, TRAPPC10, TUFT1, PPP1R9A, CRMP1, PLCL2, SCMH1, PIP5K1B, PSPH, CTNNBL1, ATL1, POU2F3, STXBP5L, SPTLC2, LGR5, PTPRJ, MUSK, TNRC6C, CACNA1H, LSAMP, MAPKAP1, PCSK5, MBOAT2, STK11, KCNH1, OPRK1, MLLT10, DGAT2, FOCAD, ZNF592, PRKX, MYH9, SLIT2, AUTS2, BOD1L2, FGGY, FBXO34, CLASP1, EPB41L1, VWA8, SNED1, CNNM2, SESTD1, LVRN, KCMF1, TEKT5, ST7L, CFAP206, PRKN, SYN3, SPINT2, MPPED2, SEMA5B, CCDC167, VAT1L, ZNF704, PRDM5, ADAMTS12, TUBB1, USP7, OGT, DTWD1, SDK2, RUBCNL, C12orf42, C1orf21, ZFYVE28, SNX11, TBC1D16, PLXNA1, NOL4, MAD1L1, MAPK1, HMGA2, MARCO, SLC15A3, GRIA1, MMS22L, STK32A, LRRC8C, FAM174B, CMC1, GPC6, VGLL3, MEIS2, SHROOM3, MTOR, DENND5A, SLC6A2, FHOD3, DDO, ADCY5, SCML4, RBM14-RBM4, ASAP1, TAFA5, STK36, AKAP11, CDKAL1, DIS3L2, TCERG1L, GLIS3, GAP43, FBXL7, CDK17, DOCK5, BCL2L1, NDRG1, CLIP4, FGD6, SGIP1, FHIT, NCALD, AOPEP, GPM6B, SUGCT, TMC5, HECA, ELMO1, SIDT1, CASP8, FOSL2, IGSF3, COL4A2, TFG, HTR4, EEFSEC, EIF2AK1, COBLL1, PCTP, PTCH1, EIF4G3, GARRE1, RARB, LHCGR, AACS, CACNA1E, TMEM14A, LRRC32, SSBP3, TMEM150C, SYNRG, TCF21, ADPRHL1, PAX3, MGAM, GALNTL6, SCN8A, STK17A, TRPM5, NGF, STOML3, ATP8A2, FXYD6, CENPP, RPS10, PDE3A, ESRRB, ST8SIA6, CSMD2, RYR3, TNNI3K, PSEN1, CYYR1, FNDC3B, MYT1L, GRK3, NFASC, IQCK, PINX1, NF1, HK2, TLE4, CADM2, PLCL1, YPEL2, TCF7L1, RBM20, SORCS3, TANGO6, KLHL2, ERRFI1, MYO5B, MOCOS, C18orf63, CLIC5, SORCS2, RAMP1, KAZN, EGFLAM, EVA1C, OLFM3, XPO4, ABTB2, LIMCH1, MAPT, MARVELD1, UGT2B11, CRPPA, IGF1R, PRTFDC1, ABCA5, ARK2C, MYBPC3, GALNT17, THADA, COL23A1, PKD1L1, CFAP251, HTT, TMCC2, CNBD1, KLHDC8A, INPP5A, PLEKHM1, ABCB9, DGKE, AFAP1, SNTG2, FAHD1, NOS1AP, FRMD4A, CDON, STPG2, EFNA5, TMCO4, SH3RF3, STON2, KCNAB1, ZNF618, LETM2, GXYLT2, QSER1, REDIC1, SLC25A12, BNC2, KIF21A, KREMEN1, RIMS2, PDE8A, PDE4B, JAM3, CECR2, ZDHHC14, MICALL2, CPE, WHRN, PRKAG2, KLHL24, ARL15, IGSF21, MRPS6, EPB41L3, IGFBP2, WWOX, COL27A1, NEO1, ENO4, DLG2, ASIC2, CDH23, DGKG, RSBN1, CNTNAP2, UQCRFS1, FNIP1, PAPPA2, SH3KBP1, GMDS, KHDRBS2, NELL1, ACACA, ARHGAP15, PLEKHG3, DCLK1, DMD, GFOD1, SLIT3, COL6A5, P4HA2, SH3BP5, ATRNL1, RXRG, EFCAB6, GAREM1, NTRK2, MED12L, LARGE1, TOP1, BBS9, ANKRD44, SAXO1, TMC2, PAK3, OPCML, CGNL1, SCOC, NAV2, PAX6, NNMT, FYN, GALNT14, ZBTB18, PEX7, ARSB, RREB1, SRGAP3, MACROD2, SHC4, PALMD, MGLL, AQP9, SERGEF, PPP2R2B, ZFHX3, CDH8, SLC19A3, IL1RAPL1, FRAS1, MSN, PLXNA4, PUDP, MIPEP, NRG1, CPQ, SOX5, DIP2B, PSD3, L3MBTL4, LHFPL6, STAU2, DPF3, ARHGEF11, ARB2A, GAS7, KALRN, SLC24A2, CDKL5, SPATA13, TFPI, KIF16B, AQP1, CBLB, RXRA, PIP5K1C, VTCN1, SV2C, HSF5, KCTD1, MID1, ATP2B2, DPYSL3, FBXL13, CPA5, CACHD1, TECTB, CPED1, GEMIN8, CLTC, DYNC2H1, LGI2, ERBB4, SLC35F4, ACTN1, ABCC8, RABGAP1L, PRKCB, HSD17B2, CYP27A1, COL5A1, CNTNAP4, SAMD11, ZNF678, BMPER, PRIMA1, WNT2B, ZC3H18, CELF4, DSCAML1, C6orf89, KCNMA1, PPP2R1B, SLC38A8, ATXN10, ADGRG2, SLC28A3, TTLL9, ADAM23, RAD51B, SPAG1, AIMP2, HIVEP2, MID2, MYO1E, ANK3, RFLNB, CELF3, RNF144A, ATP8A1, BAIAP2, NSMCE1, BCL2L15, NCOA2, PTPRG, CCDC63, MYO16, MAPK4, MAOA, PIWIL2, LPL, AIG1, SGSM3, DPP10, PLPPR1, GFPT1, METAP1D, PPARD, ARHGAP8, LARP1B, FER, PCDH15, STEAP1B, INVS, CTNNAL1, KHDRBS3, SOBP, ADGRD1, VWF, EBF1, HS3ST4, ACMSD, FAM120B, RBPJ, TMC1, PLD5, WDR27, CHD7, ARHGEF7, GALNT18, ITGAE, LTBP1, ABI1, ACSF2, PARP16, MSRA, ARNT2, PRKAR2B, SGPP2, HERC2, GRM5, ASTN1, EGF, SLC38A4, GABRB2, COX10, EXOC6B, HERC1, FANK1, AP2B1, APBA2, MVB12B, MAGI2, COBL, CKAP4, C5, KIAA1217, DDX10, CACNG3, MERTK, SND1, PLEKHM3, SDK1, PDZD2, NRCAM, LHPP, SVEP1, ARHGAP11B, CFAP77, AGPAT4, WDR49, SMYD4, RALB, LRMDA, EPS8, GASK1A, FTO, ZCCHC7, EGLN1, MFAP3L, CDH11, STAG1, NWD2, HECW1, WDFY2, TBC1D19, PLEKHG1, POMT2, DICER1, CCNY, PARD3B, GPC3, PAQR5, PRKG1, LITAF, SNTG1, NPAS3, MTURN, ZNF407, TMEM212, EPHB1, NELL2, PTPRO, PCDH7, MEGF6, LCAT, PITPNC1, PLEKHA7, DNAAF5, POGLUT3, ZCCHC2, SLC24A3, PDE11A, SLC13A3, DOP1B, CSMD1, LIPA, GRHL2, EPB41L4A, PRTG, PTK2B, RPGR, ARHGEF6, NKAIN3, DRC9, ADAMTS2, UNC5D, TESMIN, CYB5R2, RASL12, TTC29, DLGAP1, DKK2, VDAC2, AKIP1, ZNF366, UPRT, CD6, TTLL4, NPR3, KMT2E, PDE10A, EPB41L2, CLNK, GLI2, GCK, UGT1A6, CREB5, RIT2, UST, ATP11A, RPTOR, SCHIP1, TBXAS1, OSBPL10, ATP6V1H, POLR1A, NHS, TENM4, CADPS2, ADAMTS19, MYLK4, SPRY3, CYRIB, FRMPD1, ABCA13, SLC49A4, KCNE1, PHLPP1, COMMD1, RGS6, AP2A2, MRPS18A, CHD1L, TPST1, PLXNC1, TENM2, ENTHD1, CPA6, VXN, METTL24, DENND5B, RIMBP2, NRG3, PLEKHA5, SEMA3E, TAFA1, ISY1, RPS6KA2, KY, HNF1A, ST8SIA1, SASH1, TSHZ2, HEATR3, KIT, KDM4C, KCNK12, CDH12, NFATC1, CPEB3, GRM4, AP1G1, DOCK11, CMTM4, AOAH, POLR2A, STK10, IL17D, CAMTA1, GPR137B, PRICKLE2, POFUT1, GRM3, PLP1, CSGALNACT1, ADARB2, ADAM12, TAB2, APBB2, PLXNA2, N4BP2L2, MAGI1, CDK14, STEAP2, PPEF2, TTC28, ANKFN1, LMX1A, WAPL, PTCHD4, MGMT, MSI2, GDPD5, DENND1A, FRMD3, RELN, ATXN1, MED13L, MYOM1, NGLY1, TSPAN5, C1QTNF1, TLN2, FARS2, DIABLO, LRP1B, SPTLC3, STARD9, SOX6, PDE8B, GPR55, TBC1D5, RALYL, CFTR, KANSL3, CARD14, IMMP2L, ERCC6L2, RIPOR2, PDIA5, CNGA3, FAM184A, TEX38, PRIM2, EHBP1, ATG4A, LAPTM4A, SNX14, ARMC9, CARMIL1, ATP2B1, CDC42BPA, STK39, XKR4, DPYSL2, BMPR1A, SLC25A21, ZNF423, ZNF710, SMAD6, TNRC6B, ADIPOQ, COPB2, BTBD9, TPK1, TAF1B, ERC1, CTBP2, SEMA4C, CDK15, DCAF5, AKAP13, PELI2, ADARB1, IGSF11, EFHC2, CLMP, ELP4, SSBP2, SMARCA2, JAML, HPSE2, SNTB1, EDNRB, SYT1, ARSL, HAO2, NGEF, DISP1, ULK4, CLEC1A, PHACTR3, ARMH3, PRDM16, GLI3, ZDHHC9, MYO3B, EYA1, LHFPL1, NEURL1B, MYLIP, BACH2, RUFY1, CACNA1D, ROBO1, WSCD2, STAC, SCUBE3, NCOA5, TMEM108, CSRP2, FZD3, RPIA, HLCS, TRAPPC9, ZHX2, CTNNA2, ELOVL6, LMX1B, GLRA3, TRABD2B, RAD54L2, APOLD1, MYO1B, PTK2, AHRR, TACC1, KIAA2012, SLC2A5, IMPG2, ERAP1, BCAS3, PTPN13, FRMD5, HCN1, ITM2C, PARVA, CERS6, MAP1B, NRXN3, DPH6, PDE1A, ADAMTSL3, GRIK1, EML1, RNF152, GRID1, IFI16, COLEC12, NMNAT2, GRB10, CNIH3, KCNJ15, OLFML1, HHIP, CHST9, DHX35, IL12RB2, UVRAG, ADGRV1, TRIO, FARP1, TIMD4, FAM168A, CCDC85C, GSTCD, PRKCA, BTG4, ERGIC1, SYAP1, CUX1, TCF7L2, WWC1, MEIS1, DOCK10, PDE6D, TAF2, IRAK3, RADIL, FAM221A, HOMER2, USF3, SLC2A9, RORA, ADK, IMPG1, NCAM2, MNAT1, ZMAT4, OSBPL6, FGF12, WASF2, ACTL8, CELSR1, LIPC, XPR1, CARD11, TTLL5, RFX4, RTRAF, CFAP54, MMP28, PDE5A, ELOVL5, KIDINS220, GAN, ECE1, CACNA2D3, SLFN13, ARPC1A, CFAP46, ADRA1B, CFAP61, ABCC4, RASAL2, CDH4, AKR1C2, CMTR1, EXT1, RAB38, MTUS2, TMEM255A, KIF13B, HMG20A, ASTN2, LDLRAD4, AVEN, SH3RF1, CFAP92, PPFIBP2, NEDD4L, DMXL1, SNX24, SH3D19, KRT13, WDR91, SMS, EBF4, GRM1, PTPRM, SCAND3, ETFA, UXS1, ATP6V0D1, ACSL5, CIB4, TNFAIP1, CDH2, NTRK3, STARD13, FAT3, LOXL2, LCOR, PREX1, UBE2U, RUNX1, CSRNP3, SEMA3C, PCLO, CTNND2, EFCC1, UPP2, NUP214, GREB1L, FAM156A, NLGN4X, ERCC6, TRHDE, UBE2G2, KSR1, VOPP1, ADAM19, HCRTR2, UTP20, SH3BP4, HIVEP3, NTM, POU6F2, ROR1, CCSER2, TUSC3, MCC, RAB22A, ARHGAP24, DDAH1, DENND3, RAPGEF6, FAM217B, SNX27, TEK, RAB11FIP2, TPGS2, KLHL13, SYNE3, RBFOX3, DAB1, PRKCE, ARSG, FBXO15, AXDND1, TASP1, DEPTOR, JAK1, WDR70, FRZB, LMO1, SUCLG2, CCSER1, KLF12, MCF2L2, CDH20, UCP3, SPOCK1
Column: pbio.3000221.s009.xlsx-Table_S3-Unnamed_2

Genes (1748): CTBP2, TSPAN9, CNTN4, PRIMA1, PLXNA2, LCA5L, GEMIN8, GALNT11, SEL1L3, TP53BP2, HOXC4, RNLS, PTPRK, PAK4, ACKR2, SOX6, IGFN1, FAM117A, HADHA, FLT1, DCAF5, SNTG2, CHCHD6, LEKR1, DAPK2, SNX31, NTM, GRM7, PCTP, H6PD, CDH12, FSHR, TMEFF2, DENND1A, RNF149, CACNB4, LYPD6B, FAM114A1, KRT75, PRLR, SCML2, CPA4, RFX8, PLEKHG1, CCDC85C, TBCEL, STX8, URB1, GFRA1, S100P, KCNIP1, USP7, GZMK, C3orf52, FHIT, LPL, FBLN7, COL22A1, SYT6, LRGUK, PDLIM5, ZCCHC2, C4orf51, STK32B, TLE4, SHROOM4, PAQR8, SLC37A3, COL4A2, IQCK, ST8SIA1, LIMS1, DDR2, CD59, ANKRD6, SLC9A4, ERP44, PROM1, NOL4, ZBTB24, FRMD4A, DENND3, GDPD5, WWC1, PAX2, CDS2, RIMKLB, ITPKB, PRELID2, TGFBR3, PADI2, IRAG1, CACHD1, SGSM1, AMPH, WDR91, TBX5, DLK1, XYLT1, KDM8, TCF7L2, DIAPH1, ADAM18, LINGO2, SIL1, ITLN2, CCDC191, FLNB, GLRA1, FRAS1, ABR, ADAMTS9, CPNE5, ARB2A, GALNTL6, ADCY5, DRICH1, GRIA1, TMTC1, ELMO1, CDH4, TTLL6, TSHZ1, ECHS1, NEDD9, CASK, BASP1, DCC, FAT3, EEFSEC, PCCA, GRB10, PGS1, ACBD6, DRC7, HIVEP3, UNC13C, CYB5R2, USF3, STK35, XPNPEP1, PTPRD, FOXN3, ABTB2, ARFIP1, PACRG, WHRN, FGD6, PRMT8, CCBE1, PBX1, MALT1, HS3ST4, BCL2, MCCC2, TRABD2B, HIGD1A, LRRC74A, DCLK2, TWIST2, FOSL2, CFAP61, COL4A1, ZC3H13, MRPS11, KLHL6, DIDO1, RAB2A, COL4A6, XKR4, EXT1, PEX14, SPATA13, NPAS3, TCF12, FOXP1, OTOL1, UNC5C, KCNC1, PIK3CB, MYO3B, LSAMP, PHEX, PALLD, CD6, WFIKKN1, CPNE8, PRTG, CADM1, GLUD1, MVB12B, SEMA6D, COL9A1, EBF2, CAMTA1, LIN28B, CTNNA3, ATP6V1C2, SORCS1, CNKSR3, ART1, RABGAP1L, PLCXD2, TRERF1, MED13L, SH3BP5, CDA, HOXC8, GLYATL1, DNMT3B, TAFA2, MPPED2, SPATA3, SHROOM3, CYB5R4, TANC2, CHCHD3, DLGAP1, PIGR, TENM4, GRM1, PHF2, SORCS3, ITPR3, GUCY1A1, SLC25A21, FGGY, RIT2, SRGAP3, OSBPL9, ZBTB18, CDON, PDZRN4, DPYD, B3GALT5, SSR2, SCHIP1, PRKCE, STXBP5, ROR2, AUTS2, EPHA6, CNOT10, PTPRT, MLLT3, MSRA, PRKCA, SNX12, CDIN1, CCDC88C, RFX4, RASSF3, COL4A4, CHN2, PTPRM, CEMIP2, TNFRSF8, AMMECR1, COL26A1, RBFOX2, SUCLG2, ATP9A, KCNH5, MRPL14, CALN1, CRTAP, PPP1R42, LRRTM4, HTR1F, DNAAF5, TCF7L1, EPB41L1, FOXN4, CNIH3, SHANK2, IKZF3, MECOM, ZNF484, FIGN, AFF1, LMO3, ADAM12, PCDH15, MAP4, NLGN1, NRK, CUL3, ERGIC1, SNX29, CRPPA, KANK4, POLR3B, DPP10, TAF4, CLNK, NRG1, DOCK8, SORCS2, WDR1, ENOX2, RTL9, GHR, KCTD16, KAT6B, LHPP, CRHR2, MPP7, QRFPR, ZFYVE28, LRRC15, STUM, RTN4RL1, ADHFE1, SSBP2, KRT13, ABTB3, COL14A1, GALNT17, VANGL2, CDK6, MGAT5, CD109, MEIS3, PPP1R14C, MYO9A, LGI2, GRID1, MORC2, DNPEP, LARP4B, CUX2, SH3BP4, AP2A2, HAPLN3, NUAK2, FAM107A, KIAA1328, PTK2B, NFASC, AP3B1, RBM38, DST, GREB1, DDAH1, TMEM132D, FAM151A, RNF43, FRMD5, STK10, MAP3K9, SLC14A2, ANO10, AFF2, DPYSL5, SAMD11, AGXT2, BOC, SEMA3D, HS6ST2, ABCA1, MSX1, CDK14, IL6ST, ITPR1, ARHGEF11, SMAD7, MIA2, CA12, TPGS2, SENP7, ANO1, DMRT3, ARSB, WNT2B, RAB11FIP4, MCUB, MAPK10, MFAP3L, CLDN11, KIZ, MYOF, ADRA1B, AJUBA, EGF, RNF216, KMT2C, DSCAM, ALDH1A3, PLCB1, HOXA6, ARID3B, CACNA1G, ABCB9, INSRR, CHIC1, GNAO1, SV2B, FAM168A, LOXL4, VSIR, PAK6, PRR5L, ATG5, RIPOR3, HOXD8, PRKN, CLIC5, ASCC1, CNTN5, STAU2, INSIG2, ASTN1, RPH3AL, IYD, AMPD3, ARHGAP15, GALNT18, FHOD3, RGS12, PCDH9, DGKB, SALL2, KIAA1217, SNTG1, DACH1, MEIS2, DAB1, DNAH11, KLHL42, FAM184B, NDRG1, KIF24, IL17D, GALNT15, CFAP44, CNTNAP2, FBRSL1, ZC3H11D, CTDSPL, NEURL1B, ATE1, RGS6, KCTD19, ST6GALNAC6, DISC1, GMDS, DPH6, ATOH8, TMOD3, BRAP, ZNF438, ZSWIM6, TXNRD2, ZHX3, WFDC8, PPARGC1A, PON1, CFAP221, APBA2, IGSF9, XIAP, METAP1D, MREG, CARMIL1, SLC26A5, PRSS23, EYA4, CRACDL, LRP8, ATF7, LIMK2, TNC, CEP162, NF2, TAF4B, NGEF, CRYM, ADAMTS17, LRRC3B, GGA1, KCNIP3, TOM1, ATP7B, EEPD1, LRIG3, CAMK2A, PLEKHA7, SPOCK1, HOXD3, PALM2AKAP2, NHS, NELL1, NXPH2, RARA, PARD3, IL31RA, ZNF503, SKAP2, RIOK1, AFAP1, NAT8, FAM156A, CHST11, SLC18A2, THSD4, MBOAT2, TAB2, MADD, CUX1, BLCAP, LRP5, L3MBTL4, MGMT, DIP2C, GPC4, RAB30, CELSR1, DUSP22, POU6F2, STPG2, AP2B1, MAP3K7CL, OTULIN, WWTR1, TMEM97, PKNOX2, GMPR, TET3, WDR7, SCUBE2, COL27A1, ADAM33, SUPT3H, ANKFN1, HLCS, HOXA3, AK8, HOXC9, ZNF674, ARID1B, KCNMA1, GALNT10, MKNK1, GAD2, ALPK1, F13A1, CCDC117, CYRIA, RFX6, SUGCT, SLC16A2, DHRS12, BMAL1, PRIM2, TTLL11, PIWIL3, STON2, EXOC6B, NTN4, PLEKHG3, UVRAG, RUNX1, APPL1, DISP1, SERINC5, STXBP6, DPYSL2, ASIC2, GPR132, WDFY3, STOML1, C1orf21, TRAF3, PCED1B, LYPD6, ZNF710, TMEM127, CMKLR1, SIDT1, AGBL1, ZMAT4, FOXO3, ADGRV1, ZZEF1, LRP2, KIF21B, ABHD2, KDM4C, ZNF521, TG, ENOX1, PPFIA2, BBX, SLC3A1, PLEKHA6, TMEM132C, DPF3, CGNL1, VEPH1, KIAA2012, KLHDC8B, TNRC6B, NFATC1, CDH20, ATXN1, TIAM1, PRKCH, YPEL1, LEMD3, NTRK2, EPS8, HHIP, LRMDA, SLC30A8, FTO, RPRD1B, ACTA1, PDLIM4, PDE9A, GLT1D1, ZBTB16, WDR72, MOK, PRICKLE2, TRPC6, ANO2, WNT9B, CSRP2, SKI, LGR6, DLC1, COPB2, DMRT1, ABCA4, FUT8, RASA3, PLCL2, C18orf63, NEDD4L, KIRREL3, TMEM232, ECE1, COL25A1, ADK, GIGYF2, RMND1, BMERB1, JCAD, GAS7, PAX7, WWOX, CHRNA2, LMCD1, RGS9, ELL2, MID1, EML4, DGKI, STK39, THSD7A, WDR82, SMAD2, HERC1, STK32A, ANOS1, CACNA2D3, MTX2, SPSB4, KCNQ1, ZCCHC24, RTL4, DIAPH2, CAMKV, RELN, MACF1, FFAR4, STOX2, VWC2, AVEN, SAMD13, ZHX2, CHST3, GSE1, KALRN, ALDH1L1, RBFOX3, PCNX2, TSC22D3, DTNA, GLI3, VAT1L, CCDC91, KSR2, PUDP, RRBP1, HS3ST3B1, AMBRA1, ADCY1, TNNI3K, SLIT3, BICD2, FRMD3, HMGA2, C8orf76, RALGAPA2, MYBPC3, SLC15A3, TMTC4, TMCC3, RIMBP2, CASZ1, ZEB2, GALNT13, METTL15, CD9, AFG1L, ANAPC10, MAST4, SH3TC2, AGAP3, KCNG2, LMNB2, CRB2, RNF220, CD99L2, SHISA6, RAD51B, KCNQ5, BCAS3, NLGN4X, ZBTB20, PIEZO1, RPGRIP1L, NFIC, JARID2, DNTT, SFRP1, STX6, CFAP54, SCFD2, SEMA3C, NAV1, UTRN, OSBPL10, GCNT1, KLF12, CACNA1S, TMEM132E, CAMKMT, OSBPL3, KIF5C, ZNF423, CEP41, ABCA13, CD5, MACROD2, GFPT1, RGS3, EFCC1, KLHL4, PDZD2, NEK3, IL5RA, NEGR1, TDP1, CDK18, RCN2, ABCC4, KCNAB1, TNS1, CCND2, DGLUCY, TNR, DTNBP1, CCDC83, MOCOS, STOML3, MAD1L1, RGL1, CAPRIN2, RASGEF1C, DNAJC24, MIDEAS, PLPP3, KCNK10, UMODL1, UBE3D, NLRP1, CCSER2, PAX5, BTRC, TP63, CTIF, LRRFIP1, TP73, PINX1, FAM13C, GRID2, KIRREL1, EVI5, HUNK, DSCAML1, SLC6A18, HS3ST3A1, GNAQ, TEAD1, EML6, LEF1, SLIT1, ECM1, SPOP, STK40, DOK5, SETBP1, APC, UPB1, MPRIP, NCCRP1, USP3, AGAP1, ACSL5, PIGU, HDAC9, SLX4IP, ACACA, NCALD, ANKRD55, GABRB1, SASH1, JAML, ADAMTS18, AJAP1, ETV1, INPP4B, VTCN1, EGLN3, TSHZ2, PPP2R2C, AGMO, CLEC18B, SAMD12, SULF2, RUFY1, GFRA3, NRXN1, TRPC7, PIGB, SPARCL1, UBAC2, VPS13B, ROBO1, SPRED2, JADE2, LRRFIP2, SPAG16, TACC1, WLS, GRK5, ZDHHC17, SLC8A3, LINGO1, USP54, UNC5D, ANKS1A, SNAP29, GUCY2C, TBC1D2B, ESRRB, TDRD3, KCNJ13, ADNP2, HSD17B2, LAMC3, ABTB1, CDYL, IL1R1, PRSS55, SLC12A8, FMN1, PDE4D, EPS15L1, ALK, LARGE1, ARL4C, NOTCH2, FNDC3B, MOGAT2, SPACA1, ANK3, GRIK4, CDKL5, PDIA5, INAFM2, ZFHX4, VSTM2L, FOXP4, AIFM3, G6PC2, TLE1, FBN2, MEF2C, CADPS, TANC1, RALA, HERC6, HECTD2, BCAR3, TENM3, ITGB5, PRKG1, FGA, LDLRAD3, CPNE4, ABCG2, BMP7, THSD7B, COX7B2, RAP1GAP2, SPATA2, ST6GALNAC3, BFSP2, SLC6A5, ZMIZ1, CDC42BPA, AFF3, INPP5A, PXK, IGDCC3, SLC1A7, CARD14, AQP1, RAB22A, UNC5A, ADARB2, DIS3L2, RUFY3, POMT2, PALD1, NUP93, ZFPM2, EHF, NDUFAF2, YEATS2, MEGF6, SLAMF1, FARS2, BAHCC1, MROH7, SPECC1, ASB4, CNNM2, TSPAN5, COL6A5, PLCB4, DCPS, SUMO1, EZH2, ACTR3, BACH2, CREBRF, COL28A1, TRAPPC9, CNTFR, TTLL3, CDH23, AXIN1, CLSTN2, RFTN1, PDZRN3, RBMS1, TOX2, AOPEP, PELI2, ITGA9, SOX13, FJX1, KIAA0586, EYA2, TTC7B, HOXB3, CLDN14, TTLL4, ROBO2, BMPR1B, MAP1B, CHST15, KIF6, CEP250, MGLL, GNG7, SEMA6A, GFRA4, NEMP2, RECK, GPAT3, TTLL5, CPA5, PLD6, CRYGN, AARD, HEG1, TRIM64B, EBF3, FER, TRIO, PPEF1, QSOX2, PTCH1, TMT1A, LMX1B, PLPPR1, STX18, PLCH1, ROR1, SPON1, MBIP, NEBL, PAPPA, ITGA1, DNAH3, NOD2, MAML3, RIPK4, DOCK11, C16orf96, ANO3, MTOR, NELL2, PCLO, SH3RF1, DNAH8, FRZB, PRKCB, YPEL2, USP9X, CSRNP3, TMEM8B, ERICH1, SYT1, SCOC, PLCL1, GRAMD4, TMPRSS5, SNX25, RTN1, KCNE1, ARPP21, TTC28, PRELID3A, D2HGDH, HIVEP2, TMEM156, SLC22A15, RSU1, SH3GL1, VPS13D, CYRIB, RIPOR2, PLXNA1, DTX4, B4GALT5, RBM19, PREX1, COBL, FRMD7, PLEKHA5, RBP1, ATP2B4, CPNE2, IL15, COL19A1, FAM53B, HDAC8, SERAC1, AHRR, PCDH19, MYO18B, YTHDC1, TRPM3, BACE2, HCN1, NUDC, MXRA8, CNTNAP5, MARK2, RMC1, PLXNA4, CCSER1, SDC4, ARHGEF28, NKAIN1, DRC11, FHIP1A, NGF, DOCK2, MARVELD1, NHERF1, TSHZ3, DRC1, ADCK2, HMCN1, SDC3, ATP8B4, HDAC4, ARMH3, SLIT2, DAAM1, CD247, DLD, CA4, R3HCC1, TMEM120B, PSMB5, NFIA, PITPNC1, SVIL, SLC2A5, LAPTM4A, CDH8, CSNK1G1, CLEC16A, SHISAL1, CDH11, ARFGAP3, SEC14L5, E2F3, FLRT1, RFNG, EPHA4, UBE2U, GFOD1, OPA1, PDE7B, COL23A1, SLC9C2, PHLDB2, SPPL3, HPSE2, VANGL1, PCBP3, ITGB3, RPS6KA2, HYDIN, CTNNBL1, ENC1, GRM4, ME3, TMPRSS4, MEIS1, PITPNM2, IMMP2L, ARL15, PSMA1, MROH1, PDE4B, DAB2IP, SMAD6, RASGRF2, FBXO10, CYP2C19, LITAF, MTURN, SHB, MCC, EML1, KCTD1, RALB, GUCY2F, FGFRL1, BICC1, MTHFD1L, CARD10, PIP4K2A, TXNDC11, SEMA5A, CNST, ELP4, TESMIN, TMEM192, MICU3, KRABD4, FNDC1, HELB, MRPS6, AKR1C8, ITPK1, ABCA5, DDX27, MICAL2, AGRN, MAPK4, OR6V1, CLASP1, RXRA, SYN3, SLC39A11, ANKRD44, ADPRHL1, STIM1, GPRIN2, KDM4B, SRRM4, MBNL3, MAP7, KCNJ10, MCUR1, MERTK, FSTL1, CFDP1, SLC18A1, TNFRSF13B, EPHA5, PNKD, ZRANB3, MINK1, FGF6, RNF144A, TBC1D9, GRHL3, CLYBL, SORBS1, GSG1, GPC6, ALPK2, VSTM4, EPHB1, PTPRA, CAMK2D, HPS4, EXT2, FAM167A, ADGRD1, LIN52, BSN, PIWIL4, PRUNE2, SSBP3, NRP2, ADARB1, STK11, PLPP4, MAMLD1, TMC2, FBXO15, TMEM154, CHRM3, EBF1, FAXC, AKT1, SLC39A14, PLS1, PDE10A, STK38L, SLC24A4, TPRG1, FBXL7, ASS1, ASRGL1, STRADB, NPR1, NRXN3, CFAP20, ICE2, ZC3H3, CC2D2A, LRRC7, RPTOR, NBPF10, MOB3B, FGD5, GSTCD, IFI16, PDE6D, EPHB2, ANTXR2, ERBB4, ZPBP, CALD1, DOCK10, ARAP2, COL13A1, AACS, MTCL1, TACR1, ESRRG, BRINP1, CNTN1, AXIN2, LGR5, PHACTR3, THADA, KLHL29, NIPAL3, XPR1, MYLK, CLEC19A, LDLRAD4, ATP8A2, HOXB2, SOBP, KHDRBS2, LHFPL6, SLC9A7, RORA, PDGFD, TASOR2, ZNF407, IL17RD, RARB, MYO10, AKAP7, FLRT2, INKA2, MAPKAP1, PHF12, CSTPP1, GPC5, CDH22, RERE, LSP1, EXD3, SNX19, KMT2A, SPAG6, TAFA1, RNF152, C12orf42, EBPL, FREM1, KATNIP, ABL1, RUBCNL, GLT8D2, IQUB, ABCG1, SLC1A1, KCTD14, RGS7, TOGARAM2, DNAH9, SFMBT2, TMEM165, CPQ, FNBP4, SNRPE, SHLD1, SLC26A2, TBC1D22A, CMTR1, SAP30BP, APOLD1, PPM1H, RANBP17, SYAP1, STAC, FBXW4, SORD, GALNT2, SYT14, DEPTOR, LHFPL2, PPFIBP2, SCD5, ASPG, ANGPT1, DOT1L, ZFPM1, TCERG1L, TENT5D, PRKCQ, DCLK1, EMP1, IQGAP2, LAMC2, SNX11, RXRG, CUEDC1, MXRA7, EHBP1L1, CEP164, B4GALNT3, PPP1R13B, ACTN1, STARD9, UBASH3B, CCNY, SLC2A12, TRAPPC12, SP4, MCTP2, ARHGAP24, DICER1, CSMD1, PITPNA, ATXN7, CECR2, ANK2, FSTL4, PARD3B, IMPG1, IGSF3, WDR25, AGPAT3, PRPF18, CPA2, RCAN2, PEMT, CHST13, GFI1B, ZFHX3, TIMD4, KCNA6, MATN2, C1orf210, TMEM212, TCAIM, CAT, DMD, PRCP, PKP2, MPZL3, MYT1, SLC51B, CNNM4, DKK3, CHD1, SERPINA1, BTBD1, ADGRL3, MYO1D, FARP1, SAXO1, TGFBI, CORO2B, EFNA5, GALNT9, DIAPH3, LMX1A, EPHA7, ERI3, NOL4L, ITSN1, BTBD9, DNAH14, CADM2, HNF1B, TNFRSF19, SLC22A23, TPP2, SLA, STARD13, SLC6A7, TBC1D1, ABCA9, ANXA4, PTPN13, RDH10, TRPM5, CUBN, GAL3ST2, SH3BP2, MYBPC1, CPVL, CAPZB, KSR1, ST8SIA6, MYO5B, MAP6, CTNND2, KCNH1, SMG6, ADAMTSL3, MOXD1, C1orf105, SORBS2, BMF, MCF2L, FCRL2, PPM1L, KIAA0825, MEGF11, CASP8, PLBD2, WIF1, PRDM5, ACSL3, SMOC1, MED27, ALOX5AP, GPR157, MINDY4, COPZ1, PAX6, LLGL2, KIF26B, RAB3D, RNF150, MYOM2, SND1, ABHD6, CEP126, STARD8, VWA3B, TMEM175, SMIM13, FAM107B, RHPN2, TYW1, SH3PXD2A, MAP2K5, UXS1, NRDC, LLGL1, MAGI2, PPP2R2B, ANKH, GREB1L, VPS35L, SOX5, TMA16, PREX2, MALRD1, ARK2C, SLC24A2, LDB3, MUSTN1, NNMT, PTPRJ, ALDH1A2, EFHC2, C14orf180, CSRP3, FYN, FKBP6, HEPH, NCAM1, TENM2, COL18A1, ARHGAP8, APBB2, HOXB9, GRIP1, TTC29, KAZN, LEPR, RGS5, NAV2, MAGI1, ERG, PRDM16, BPTF, VXN, ZNF831, H2AZ2, MICAL3, PEPD, ASTN2, FAF1, USH1C, TXNDC16, PTPRG, MICU1, TRIQK, AFAP1L2, BNC2, DOCK5, SDK1, ANKS1B, ATG7, NDE1, FAM120A, TRPC4, CACNA2D2, CD44, ALPL, FRMD6, GNPTAB, ARHGEF3, ACOX3, SKAP1, ST8SIA2, ANXA2, FAM110D, CLMP, DTL, TFDP2, CGRRF1, GPR39, CACNA1D, DHX35, LRRN2, OVOL2, KCNIP4, GPT2, GPR20, OR51T1, ERC1, ARHGEF26, MAPRE2, CHD7, CATSPERB, ZNF608, PRTFDC1, MYO16, MID2, SCUBE1, SMCO2, ERC2, KREMEN1, ZNRF3, ALCAM, METTL24, RBMS3, SGPP2, ONECUT2, TRDN, VTI1A, COLGALT2, SMARCA2, MSI2, NOS1AP, CELF4, MROH5, CPA6, MBOAT1, SDK2, KAT2B, DDX10, ASAP1, NR4A3, PDE8B, TTC7A, NMNAT2, ITGA2, LIPG, TDRD1, LAMB1, TSPOAP1, TTC3, LANCL2, TMEM132B, PRM3, ATXN10, PAPPA2, GPC3, CYP2W1, AAGAB, SACK1F, CDK15, TIAM2, CREB5, ACSL6, SLC6A3, EXOC6, ACBD3, STRN3, RPRD2, AKAP13, EGFLAM, ROS1, RAPGEF5, FMNL2, TMEM131L, RAX, INSYN2B, R3HDM4, METTL9, GLIS1, POC1A, HECW1, AKR1C2, WARS2, ATP2B2, HOOK3, OPCML, PAX3, NBAS, RAPGEF4, CA8, ABLIM2, GRIN2B, FLVCR2, VWF, KATNAL1, NCOR2, JADE1, TFPI, GRHL2, CACNB2, SPTBN2, DCTD, HTT, FAM222A, CACNA1C, LMLN, PBLD, CCDC158, OS9, ITCH, SLC9A9, POU2F1, SLC37A1, C1QTNF8, HIBADH, VAV2, UBE2E1, MOSMO, ODAD2, FLI1, MAP2K6, PRDM6, DSG4, LMTK2, GLIS3, IGFBP2, CDH13, OPLAH, MYH15, PDE11A, SCN8A, NCKAP5, NRG2, GABRG3, ASAP2, RBFOX1, ARID3A, CLMB, RYR3, GLI2, RHBDD1, AKAP6, UBE4B, NTSR1, RFX3, AMACR, SLC25A26, WASF2, RBM20, FHDC1, ARHGAP26, CFAP77, SLC10A7, ZNF516, PCSK5, HPCAL1, LRRC36, ASPH, KRT9
Column: pbio.3000221.s009.xlsx-Table_S3-Unnamed_3; pbio.3000221.s008.xlsx-Table_S2-Unnamed_1

Paper: PMC9746999 (part 2 of 4)
